Source: Rummagene, which extracts columns of genes from supplementary tables. Genes are given as human symbols even where the study used another organism, and not in the table's order.

Genes (5): FGFR3 ERRFI1 IDH2 PAK1 NRAS
Column: pgen.1004135.s005.docx-0-Table_S5_CLIA_validation_of_clinically_relevant_somatic_mutations_and_genes_with_altered_gene_expression
Caption: **Table S5**  CLIA validation of somatic mutations with therapeutic relevance in 6 patients with advanced, sporadic biliary tract cancer.(DOCX)  Click here for additional data file

Genes (42): COL7A1 MAP1B CTNND1 THBS1 LAMB1 EGR2 EGFR DLL1 PPP3CA RANBP3 MYO10 IFNA7 ARHGEF10 PAK1 BGN RXRG NOTCH1 DCLRE1C MYF6 NFYC SOST PTK2 PTPRK OBSCN AKAP1 BOC RNF8 KLK3 BIN1 TUBA1A CSPG4 PRMT5 CNGA3 RFC2 LAMA2 FGFR1 LAMC3 TP53 NRAS DEDD DACT2 EPHB3
Column: pgen.1004135.s003.xls-Table_S3-Unnamed_2
Caption: and Tables S2 and **S3**  Many genes carrying SsNVs act in key Cancer-associated pathways, and are differentially expressed in tumors from 6 patients with advanced sporadic biliary tract cancer.(XLS)  Click here for additional data file

Genes (19): CD44 FGFR2 FGF17 FGFR4 FGF12 FGFBP1 CEP43 FGF2 FGF8 ESRP1 FGFR3 FGF10 FGF21 FGF9 FGF5 FGFBP3 CTNND1 FGFR1 FGF7
Column: pgen.1004135.s006.docx-0-Table_S6_Differential_gene_expression_of_fibroblast_growth_factor_receptor_pathway_family_members_in_5_patients_with_advanced_sporadic_biliary_tract_cancer_1
Caption: Tables S1 and **S6**  Differential gene expression of fibroblast growth factor receptor pathway family members in 6 patients with advanced sporadic biliary tract cancer.(DOCX)  Click here for additional data file

Genes (297): OR2L5 DYNC2H1 DMD CTNND1 KLHL4 DIAPH2 MYBPC3 RGS14 TP53 HRNR GRIN3A PTK2 SHD PICK1 KLKB1 ABHD18 FUBP1 TBC1D9 BGN RFX8 ZNF90 NOTCH1 SLC12A2 ZNF282 MSH3 TDRD7 WDR72 ADRA2B GOLGA8J ZNF136 ZNF574 GRM2 TESK2 IQCF1 C16orf89 CNTFR PCDHA11 OBSCN MYH6 ARHGEF10 DNAH10 PCDHGA8 GDF11 GTF2I EPHB3 SLC12A5 ZNF43 FAM47A TEX2 PANX3 LRRC2 SLC17A2 LILRA3 PCDHA13 ZNF606 SLC9A5 MUC17 BTBD7 RANBP3 PPP3CA DCLRE1C ZNHIT1 NEK3 PCDHA9 LARP4B FRYL SCML2 AMER2 LMBRD1 ZSCAN2 MYBL1 PGAP1 CDH24 ZNF324 DNAH5 PACS2 PRR14L PUS1 SLC8A2 AHNAK CSPG4 GPR152 GOLGA5 PAK1 EHF B3GALT2 IDH2 HEXIM1 TUBA1A LSM11 WDCP LAMB1 FAT3 ZNF629 RNF8 KDM6B TPH2 ART5 PTPRU TBX6 NRAS THSD4 OR2AT4 RUFY2 ZNF814 LAMA2 PBRM1 CLCNKA BIN1 ODF4 PRKD2 AQP7 OR6C68 NOB1 MAN1A1 GPR45 DEDD PKHD1L1 MUC4 PRMT5 RNF123 HSD3B7 LRTM2 PLAC9 FAT1 OR5P2 SPATA31A6 FHIP2A FLG OR4F6 RHBDL1 LURAP1L RGPD4 GALNT15 MYO15A ANK1 GALK2 DACT2 CNGA3 OR2T12 SEMA7A CORIN ABHD2 SYT9 UNC5B MYF6 STON1 TK1 TTC21B IGSF9B CEP128 PDCD10 FER1L6 TBC1D14 DLGAP4 PRSS38 DPEP1 PTPDC1 DLL1 LDHAL6A SP2 ZNRF3 RNF168 SNTG2 CCDC38 UNC13C ANKS1A DHRS13 NFYC TTLL4 HECW2 OR2T8 NECTIN1 IFNA7 MIA3 EGR2 SAMD5 OR10G7 OR51F2 SIGLEC9 ERRFI1 EYA4 MYH7 PCDHA1 TBX20 FGFR4 APOBR PNPLA3 CES5A GLIS1 RALGAPB HECW1 RXRG LGR5 LAMC3 TCF25 PLXNB3 CASQ2 PTTG2 CR1 COL7A1 ARFGEF2 HECTD1 ABCB5 OR4F17 LTN1 KMT2C ZNF567 PORCN TAF1L DEUP1 VPS13B OR11H6 GPR50 BAP1 PLEKHM1 NDST1 PLCD3 AKAP1 RPTN NAV3 ANKRD36 ZBTB18 OGFR ZKSCAN8 KRTAP10-2 RPS6KA6 MLN SMTN POP1 TBC1D3B SOST CORO7 TSEN54 SLC26A7 MYO10 SASH3 TULP1 STBD1 RFC2 EFCAB5 KRT80 CPPED1 TRNT1 PTPRK FAR2 TEAD3 IRX4 PRRT4 ATN1 ERICH3 AGBL1 ORM2 SLC28A3 TMPO NOP56 OPRK1 CCNA1 PCDHB13 CABLES2 LBR ADRB3 ZNF207 THBS1 FBXO24 C12orf42 TAF1B SUMO4 CCDC40 DENND4B HMCN1 EDARADD NIPA2 SLC26A1 ABCC2 LRRC41 SERPINB12 BEST4 HS3ST2 BOC GRIK5 MAP1B NOTCH4 F5 ADAMTS7 ZFAT TRIM50 CSAD ZIM2 BCAN GPR107 BSX POTEC NLRP12 NISCH ATP6V1H SI
Column: pgen.1004135.s001.docx-0-Table_S1_Somatic_point_mutations_insertions_and_deletions_identified_in_all_samples
Caption: **Table S1**  Somatic point mutations, insertions and deletions identified in all samples.(DOCX)  Click here for additional data file

Paper: PMC3923676
